Source: Rummagene, which extracts columns of genes from supplementary tables. Genes are given as human symbols even where the study used another organism, and not in the table's order.

Genes (190): HAPSTR1 WIPF1 UBE2I CCNJ RASSF8 JUN GOLGA7 AP1S2 PSIP1 MAPRE1 MAP4K3 SYDE1 APOO RNF2 SULF1 ARID4B DOCK4 NR5A2 FUBP3 REV1 STRN RANBP10 HS3ST1 FNDC3B MGAT2 EFNB2 SMURF2 MCFD2 PCLAF CNN3 RAB21 ATXN1 SYNJ1 RTF1 YWHAG PPM1F NCOA2 MSN ZNF532 TOB1 SNAP25 S100PBP MED13 RBFOX2 NTF3 LRP1B OSBPL11 ZEB2 SLC6A1 RAB11FIP2 RAP1B DZIP1 EPS8 NR3C1 TSC22D2 MAP4K4 PDS5B CLASP2 NAB1 ZEB1 E2F3 USP25 FBXO33 PPFIA1 VLDLR RANBP9 ABI2 ADIPOR2 FOXF1 BASP1 TBK1 NFIA MAP2 FAM8A1 ARHGAP19 RBFOX1 FLI1 REEP1 CEP41 SERPINI1 CLIC4 ELAVL2 CRKL DNAJB5 PTHLH FN1 TSC22D1 ARHGAP6 MPRIP SLC1A2 OSTM1 UBE2W NRBP1 MMD FBXW7 PUM2 HSPA13 NOVA1 EGLN1 WDFY3 B3GNT2 PDIK1L PRKACB FEZ2 PLPP3 RPS6KB1 ELL2 RAPGEF2 BAP1 PRKAR2B SEC23A GJD3 PLS3 SLC38A2 WASF3 SEMA6D PPP2R5E SRSF1 RAP2C HMBOX1 ZC3H6 OXR1 TENT4B CAMSAP2 KDM7A MTF2 LBR ATP11C NOG RIC1 RELN ZFAND6 ADAMTS3 GTF2E1 CDK17 HMGB3 COPS8 GIT2 VASH2 HNRNPD INTS8 KDR YPEL2 TFAP2A TRIM33 CSNK1G3 ZFPM2 AGFG1 RND3 WAPL USP6NL PHTF2 HS2ST1 MATR3 HSPA9 DIXDC1 DLC1 LHFPL6 MIEF1 SLC14A1 QKI MSL2 GNAI3 PMAIP1 BNC2 MARCKS HIPK1 RECK ELOC NBR1 POLK CDYL GPM6A PTPN21 CORO1C TMEFF2 CFL2 ETS1 CALU SCD LPAR1 ERRFI1 ZNF292 NFIB DUSP1 ASF1A PAIP2 PRDM16 CNEP1R1 TBC1D12
Column: Table_2.XLSX-miRDip-Gene_Symbol; Table_2.XLSX-shared_targets-Gene_Symbol
Caption: reverse transcription and the real-time PCR reactions were set up as reported in the **Supplementary file**  Click here for additional data file

Genes (240): VLDLR PCMTD1 EPS8 RECK STK4 PRDM16 ITGA1 LRP1B ZFAND6 ARMCX5-GPRASP2 IGSF10 TCAIM DNAJC3 NTF3 CLIP1 CSNK1G3 HYCC2 FN1 PMAIP1 FRMD6 PHTF2 PIK3CA CNOT6 CDH20 POGLUT2 SLC35B4 PKD1 RASSF8 WAPL MBOAT2 AFF3 PABIR3 NOVA2 OSTM1 TRAPPC8 WDR82 B3GNT2 SYNJ1 RPS6KB1 PTPN14 DPY19L1 KDM7A CHRM2 TBX18 PI4K2B MINDY2 MOSMO JAZF1 VASH2 LRRC8A FEZ2 ANKRD44 CCDC177 CLASP1 SGIP1 SYDE1 TOB1 NFIA JAKMIP2 FOXF1 ZEB2 RAB21 CHRDL1 RASA2 SPAG9 TMOD3 RTKN2 PGM2L1 RUSC2 PPFIA1 SESN1 HS2ST1 VEGFA CECR2 QKI TENT4B PRKG1 ARL2BP WIPF1 HMBOX1 MGAT2 CAB39 FSCN1 SFXN1 YWHAG MPRIP PSAT1 BLCAP DNMT3B CLIC4 B3GLCT NRBP1 ELK4 NEDD1 TMX4 KCNQ3 MAP4K5 ZBTB35 PHACTR3 SLK ATXN1 OCLN WNT16 PUM2 FHL1 CDYL DGKH ZNF711 CERT1 ADAMTS3 PHF21B FBXO30 CSMD3 PPP1R9B ZBTB10 DTNA RBSN MSN MCFD2 SLC6A11 MAP2 HDAC9 HIPK3 RND3 B4GAT1 NANOS1 RANBP9 MIEF1 ATP11C BRWD3 ZNF532 TFAP2A LHFPL6 NBR1 ELAVL2 ARIH1 MBNL3 FBXW7 MPDZ KHDRBS1 DESI1 FAM8A1 GPRASP2 MED13 BAP1 SEMA6D MAP3K1 REEP1 AP1S2 CRKL CBL PPM1F PPP2R5E TMEM17 TRIM33 CDK17 ELMOD2 VAT1L MMD HAPSTR1 JUN CCNJ LBR SERPINI1 NCOA2 GIT2 PPHLN1 SCAMP1 PTPRZ1 VASH1 RTF1 CFL2 IMMP2L KCTD8 ZC3H6 MAP4K4 ARL5A SULF1 SLIT2 PTPN21 CHN2 PPP4R2 TBC1D12 XKR8 SCAI GPM6A TBK1 FOXG1 GABBR2 PDS5B RNF19A RAP2C ZFTA DNAJB9 S100PBP ADIPOR2 RAB11FIP2 ZFX ZEB1 PPM1E ARHGAP6 RIC1 FAM227B SLC1A2 OTUD4 CEP85L PRKACB FSD1L AMFR ELL2 GPR158 PRTG NR5A2 ELOC PPP1R18 KDR EVI5 ANKRD40 THAP1 RNF2 SEC23A MAPK7 CAMSAP2 EGLN1 WASF3 DLC1 ZYG11B FAT3 HOOK1 IPO7 NR3C1 SUSD5 DUSP1 FBXO33 GOLGA1 POLK LOX ERRFI1 GOLGA7 USP25
Column: Table_2.XLSX-miRdb-Gene_Symbol; Table_2.XLSX-miRdb-Gene_Symbol_1
Caption: reverse transcription and the real-time PCR reactions were set up as reported in the **Supplementary file**  Click here for additional data file

Genes (44): MAP2 SULF1 APOO B3GNT2 GDI2 PIK3CB PPP1R10 KLF4 GDNF KLF3 MAFG TLN2 MYZAP BAP1 SEPHS1 PAIP2 RAB3B RBFOX1 PHTF2 DCUN1D3 PPP2R5E RBM12B KDR GATA2 FXR1 RIC1 TRIM62 PTP4A1 LPIN1 RABEP1 PLXNC1 BRMS1L PHB2 FBXL17 DGKA SURF4 OSTM1 ERG USP31 PI4KB GABRB3 YWHAQ SBF1 BRWD3
Column: Table_2.XLSX-targetscan-Target_gene; Table_2.XLSX-shared_targets-Gene_Symbol_2
Caption: reverse transcription and the real-time PCR reactions were set up as reported in the **Supplementary file**  Click here for additional data file

Genes (190): MBNL3 PHTF2 FOXF1 PHACTR3 TENT4B PRKG1 GPR158 MPDZ B3GLCT KCNQ3 RBSN ANKRD40 CCDC177 CBL MAP2 DLC1 RAB21 PPM1E KCTD8 CSMD3 RECK PTPRZ1 LHFPL6 ADIPOR2 ARL2BP SYNJ1 ZBTB10 TMEM17 PHF21B ELMOD2 ZBTB35 RIC1 RTF1 ZC3H6 IMMP2L RTKN2 SYDE1 MMD HYCC2 HOOK1 TBC1D12 PIK3CA WIPF1 CRKL ZFTA KDM7A AFF3 TBK1 PPP1R18 FSCN1 TMX4 ARIH1 ELOC TBX18 CDK17 B3GNT2 ARMCX5-GPRASP2 ATP11C MINDY2 ELK4 RNF19A IPO7 CCNJ HS2ST1 KHDRBS1 WASF3 MIEF1 LRP1B BAP1 DESI1 HIPK3 CHRDL1 VLDLR GPRASP2 MGAT2 VASH2 SLC35B4 CDH20 WNT16 CHN2 TRIM33 ZNF711 WAPL PDS5B GOLGA7 NOVA2 PTPN21 RND3 DNAJC3 MED13 GOLGA1 ZFAND6 PRTG BRWD3 MCFD2 CNOT6 ATXN1 ERRFI1 GPM6A MSN SESN1 AP1S2 RUSC2 SEC23A PPHLN1 SLIT2 FN1 RAP2C RANBP9 ZNF532 DTNA LOX PPM1F NR5A2 NCOA2 MAP3K1 ZEB2 EPS8 EGLN1 REEP1 PSAT1 JUN FOXG1 FBXW7 NR3C1 IGSF10 DNAJB9 QKI TFAP2A FAT3 RASA2 VASH1 CLIC4 PPP4R2 NFIA VEGFA FAM227B MPRIP RNF2 NTF3 CECR2 ZEB1 DGKH PRDM16 CSNK1G3 SULF1 HAPSTR1 ARL5A BLCAP CFL2 XKR8 MAPK7 MBOAT2 PPFIA1 KDR PI4K2B TMOD3 SLC1A2 THAP1 JAKMIP2 NANOS1 SLK CERT1 CLASP1 OSTM1 FHL1 HMBOX1 SFXN1 NBR1 ZFX FAM8A1 GIT2 RAB11FIP2 POGLUT2 PTPN14 PCMTD1 FEZ2 ARHGAP6 DUSP1 PPP2R5E PGM2L1 PRKACB ELL2 PABIR3 RPS6KB1 FRMD6 OTUD4 SGIP1 SEMA6D SUSD5
Column: Table_2.XLSX-shared_targets-Gene_Symbol_1
Caption: reverse transcription and the real-time PCR reactions were set up as reported in the **Supplementary file**  Click here for additional data file

Paper: PMC10301821
